Gene lists read by software from the paper's tables and supplementary files (Rummagene). Names were converted to human gene symbols, whatever the organism studied; row order is not kept.

Genes (522): ABL2, ACIN1, ADISSP, AFDN, AFF4, AHNAK, AKAP1, AKAP11, AKAP13, AKIRIN2, AKR1B10, ANKLE2, ANKRD17, ANLN, ARFGAP1, ARFGEF2, ARHGAP1, ARHGAP12, ARHGEF10, ARHGEF11, ARHGEF12, ARHGEF17, ARHGEF2, ARHGEF28, ARK2N, ARL6IP4, ASAP1, ASAP2, ASXL2, ATG9A, ATN1, ATRX, ATXN2, ATXN2L, BABAM1, BACC1, BAD, BAG6, BAIAP2L1, BAZ2A, BCAR1, BCL9L, BCLAF1, BCLAF3, BICC1, BICRA, BIN1, BSG, BUB1, BUD13, C19orf33, C1orf35, C2CD5, CAD, CAMSAP2, CAMSAP3, CASKIN2, CAST, CAV2, CAVIN1, CBX8, CCDC6, CCDC86, CCDC88A, CCDC9, CD44, CDC5L, CDK12, CDK13, CDK5RAP2, CDYL, CENPF, CEP152, CEP170, CEP192, CEP43, CHAF1A, CHAF1B, CHAMP1, CHD3, CIC, CLASP1, CLIP1, CNOT12, CREBBP, CRK, CRTC3, CSF1, CTTNBP2NL, CUL4B, CUX1, DAP, DCAF8, DCP1A, DDX42, DDX54, DDX59, DENND4C, DENR, DHX9, DIP2B, DKC1, DLG1, DMAP1, DNAJC5, DNM1, DNTTIP2, DOCK6, DOCK7, DOT1L, DSP, DTX3L, DYNC1LI1, EDC4, EEF1G, EFHD2, EHBP1, EHD2, EIF2AK2, EIF3CL, EIF4EBP1, EIF4ENIF1, EIF4G1, EIF4G3, EIF5B, EML4, ENO1, EPB41, EPB41L1, EPHA2, EPN1, EPS15, EPS15L1, ERBB2, ERBIN, ERCC6L, ERF, ERRFI1, EXO1, FAM117B, FAM169A, FAM171A1, FANCI, FCHO2, FERMT2, FKBP15, FLNA, FMNL1, FNBP1L, FNBP4, FOXK1, GAPDH, GAPVD1, GATAD2A, GBF1, GIGYF1, GMPS, GNL1, GPATCH8, GPBP1, GPHN, GPRC5C, GRB7, GTF3C1, H1-3, H1-4, H1-5, HCFC1, HDGF, HERC2, HEXIM2, HLA-A, HMGA1, HNRNPK, HNRNPM, HUWE1, IL6ST, ILF3, INAVA, INCENP, INF2, INO80C, INTS5, IQSEC1, IRF2BP1, IRF2BPL, IRS1, IRS2, IWS1, JMJD1C, JPT1, KANK2, KAT6A, KCTD1, KCTD15, KDM1A, KIF1C, KIF21A, KMT2B, KMT2C, KMT2D, KPNA4, KSR1, KTN1, LARP1, LARP4B, LARP6, LARP7, LEMD3, LIG1, LIG3, LIMCH1, LLGL2, LMNA, LMNB1, LMO7, LRP6, LSR, LUC7L3, MADD, MAP1A, MAP1B, MAP2K2, MAP3K20, MAP3K21, MAP3K7, MAP4, MAP7, MAP7D1, MAP9, MARCKS, MARK3, MASTL, MATR3, MBD1, MBP, MCM3, MCM6, MCRIP1, MED1, MED12, MEF2D, MEPCE, MIA2, MIA3, MICAL3, MICALL1, MIDEAS, MISP, MLPH, MPRIP, MSH6, MSL1, MTUS1, MYCBP2, MYO18A, NAA10, NAP1L4, NCAPG, NCAPH, NCBP3, NCOA3, NCOA5, NCOA7, NCOR1, NCOR2, NDRG1, NDRG3, NDUFV3, NFATC2IP, NFIA, NFIC, NFRKB, NHSL3, NIBAN2, NIFK, NKAP, NOLC1, NOP2, NOP56, NOP58, NPM1, NR3C1, NRG1, NSFL1C, NSUN5, NUCKS1, NUFIP2, NUMA1, NUP133, NUP160, NUP98, OBI1, OSBP, PABIR1, PACS1, PAK1, PAK2, PAK4, PALLD, PARD3, PARP1, PARP4, PATL1, PBRM1, PCBP1, PCBP2, PCDH9, PCF11, PCGF6, PCIF1, PCM1, PDE4B, PDE4D, PDS5B, PER2, PGRMC2, PHACTR2, PHF2, PHF23, PHF3, PHF8, PKN2, PKP3, PLEC, PLEKHA6, PLEKHG2, PLEKHG3, PML, PMS2, POGZ, POLDIP3, POLR1F, POLR1G, POM121C, PPAN, PPFIBP2, PPIG, PPIL4, PPP1R12A, PPP1R14A, PPP1R3D, PPP1R7, PPP1R9A, PPP2R5D, PPP4R2, PRDM2, PRICKLE2, PRKCA, PROSER2, PRP4K, PRPF38B, PRPF40A, PRR12, PRR5, PRRC2A, PRRC2C, PSEN1, PSIP1, PSMD1, PTDSS1, PTK2, PTPN12, PTPN23, PTPN3, QSER1, RAB11FIP1, RAB11FIP5, RAB3IL1, RAI1, RALBP1, RALGAPA2, RANBP2, RANGAP1, RAPGEF6, RB1, RBBP6, RBL1, RBL2, RBM12B, RBM15, RBM17, RBM5, RBMX, RBMX2, RELCH, REPS1, RERE, RFC1, RIC1, RICTOR, RIF1, RNF214, RPLP0, RPLP2, RPRD1B, RPS3, RPS6, RPS6KA1, RPS6KA3, RPTOR, RSL1D1, RTKN, SACK1H, SASH1, SCAF1, SCAF11, SCML2, SCRIB, SEC16A, SENP3, SEPTIN9, SERBP1, SF1, SF3B1, SF3B2, SGTA, SH2B1, SH3PXD2A, SHANK2, SHKBP1, SHROOM1, SHTN1, SIPA1L1, SIPA1L3, SLC20A2, SLC29A1, SLTM, SLX4, SMARCA1, SMARCAD1, SNAP23, SND1, SNIP1, SNW1, SNX17, SON, SOS1, SP110, SP2, SPAG9, SPECC1, SPEN, SPTBN1, SRPK2, SRRM1, SRRM2, SRRT, SRSF1, SRSF10, SRSF4, STK11IP, STK39, SUDS3, SUZ12, SYAP1, SYNM, SYNPO, TACC2, TASOR, TBC1D10B, TCOF1, THOC2, THRAP3, TJP1, TKT, TMPO, TNRC18, TNS1, TNS3, TOR1AIP1, TP53BP1, TPRN, TRA2B, TRIM16, TRIM56, TRIP10, TRIP11, TRIP12, TSC1, TSLIG2, TTC28, UBAP2L, UBR4, USP1, USP10, USP54, USP8, UTP20, VAMP4, VPS13B, WAC, WAPL, WASHC2A, WASHC2C, WDR44, WDR62, WIPF2, WRAP53, XRCC1, XRN2, YAP1, YY1, ZBTB21, ZC3H12A, ZC3H14, ZC3H18, ZC3H4, ZCRB1, ZFP36L2, ZMYM4, ZMYND8, ZNF106, ZNF217, ZNF219, ZNF280D, ZNF318, ZNF362, ZNF609, ZNF638, ZNF687, ZNF800
Column: pnas.2412990122.sd02.xlsx-IFNl1_4h_PHOSPHO-GENE_NAMES

Genes (19): APOL2, CEBPD, CXCL5, DTX3L, FGB, FGG, IFIT1, IFIT2, IFIT3, IFITM2, IRF1, ISG15, MX1, NCOA7, NSD2, OAS1, PARP14, STAT2, ZNFX1
Column: pnas.2412990122.sd03.xlsx-Fig_1A-Overlapping_type_I_IFN-enhanced_proteins

Genes (8): EPB41L5, FGA, HNF1B, INPP5K, KIF15, POLR1H, TCOF1, TRIM21
Column: pnas.2412990122.sd03.xlsx-Fig_1A-Unnamed_2

Genes (11): A2ML1, COMMD3, DNM1L, HERC2, KLC4, OSGEPL1, RBFOX2, RIGI, TOR1A, UCKL1, UPF3B
Column: pnas.2412990122.sd03.xlsx-Fig_1A-Unnamed_4

Genes (7): IFT74, LMF2, MFN2, NABP2, SCAF11, SCAMP3, UBE2L6
Column: pnas.2412990122.sd03.xlsx-Fig_1A-Unnamed_5

Genes (18): AFAP1, CARNMT1, CEP55, DLGAP5, ELOVL7, FLII, FPGT, GPX2, KIF1B, MZT2A, PHIP, POF1B, RPS6KA5, SHARPIN, SLC12A7, TAF7, TLK1, TRAFD1
Column: pnas.2412990122.sd03.xlsx-Fig_1A-Unnamed_6

Genes (6): CACUL1, DNPH1, NR6A1, PHKB, RELCH, TLCD4
Column: pnas.2412990122.sd03.xlsx-Fig_1B-Unnamed_4

Genes (7): BCKDHB, FADD, HDHD2, KIF15, SLC2A14, UQCC5, ZFP36L2
Column: pnas.2412990122.sd03.xlsx-Fig_1B-Unnamed_5

Genes (6): EIF2B2, FAM241B, GAN, INTS13, PANK2, VPS50
Column: pnas.2412990122.sd03.xlsx-Fig_1B-Unnamed_6

Genes (13): APOL2, CEBPD, IFIT1, IFITM2, MX1, NCOA7, OAS1, PARP14, RPS6KA5, SLC12A7, TRAFD1, ZFP36L2, ZNFX1
Column: pnas.2412990122.sd03.xlsx-Fig_1C-Unnamed_1

Genes (9): DTX3L, IFIT2, IFIT3, IRF1, ISG15, RIGI, STAT2, TRIM21, UBE2L6
Column: pnas.2412990122.sd03.xlsx-Fig_1C-Unnamed_2

Genes (62): A2ML1, AFAP1, BCKDHB, CACUL1, CARNMT1, CEP55, COMMD3, CXCL5, DLGAP5, DNM1L, DNPH1, EIF2B2, ELOVL7, EPB41L5, FADD, FAM241B, FGA, FGB, FGG, FLII, FOSL2, FPGT, GAN, GPX2, HDHD2, HERC2, HNF1B, IFT74, INPP5K, INTS13, KIF15, KIF1B, KLC4, LMF2, MFN2, MZT2A, NABP2, NR6A1, NSD2, OSGEPL1, PANK2, PAXBP1, PHIP, PHKB, POF1B, POLR1H, RBFOX2, RELCH, SCAF11, SCAMP3, SHARPIN, SLC2A14, SMYD3, TAF7, TCOF1, TLCD4, TLK1, TOR1A, UCKL1, UQCC5, VARS2, VPS50
Column: pnas.2412990122.sd03.xlsx-Fig_1C-Unnamed_3

Genes (52): ABCC3, ACIN1, AHNAK, AHNAK2, ANXA2, ARHGAP21, ATG2B, BCL3, CARMIL1, CNOT12, DRC8, DTX3L, EGFR, EPB41L1, EPS15, GIGYF1, HSPB1, KIF4A, KLF10, LIMCH1, LSM14A, MEPCE, MIDEAS, MTDH, MTSS2, MYC, MYO1E, NAV3, NCOA3, NCOA6, NELFE, PABIR1, PCM1, PDCD4, PFKFB2, PLEKHG3, PML, PRPF3, RHBDF2, RPS6, RTN4, SLC9A1, SP110, SRRM2, STAT1, STAT3, STAT4, STAT5B, SYNRG, TMEM51, URI1, ZNF800
Column: pnas.2412990122.sd03.xlsx-Fig_1D-Overlapping_type_I_IFN-enhanced_phosphoproteins

Genes (12): AFDN, ARHGAP39, BCKDHA, EML4, FAM76B, FOXK1, GTSE1, LMO7, MCRIP1, PALLD, PPP1R12A, TNS4
Column: pnas.2412990122.sd03.xlsx-Fig_1D-Unnamed_1

Genes (15): AEBP2, ARHGEF11, C19orf33, CCDC88A, CHD3, DENND5A, DTL, EVL, GIGYF2, LIMD1, PLEKHA5, RSL1D1, SPAST, TOP2B, ZNF609
Column: pnas.2412990122.sd03.xlsx-Fig_1D-Unnamed_2

Genes (22): BAD, BCLAF1, CCDC6, CEP170, CTNND1, EDC3, HELZ, IRS2, KAT6A, LCOR, NUP153, PATL1, PCBP1, PLEC, PRAG1, RICTOR, RPS6KA4, SET, SPAG9, SRRM1, SVIL, TNS3
Column: pnas.2412990122.sd03.xlsx-Fig_1D-Unnamed_3

Genes (39): ABL2, ALG3, BUB1, C9orf78, CFL1, CNNM3, COIL, DNTTIP2, GALNT7, GPATCH8, HDGFL2, HTT, IRS1, IWS1, KIFC3, KRT10, MAP7D1, MBP, MCM3, MED19, MOCS2, NCOA7, NCOR2, NSFL1C, NSUN5, PAK4, PHF12, PPFIA1, PTK2, PUM1, RAI1, RC3H1, SF3B1, SND1, TCOF1, TGS1, TRA2B, TSC22D4, UBR4
Column: pnas.2412990122.sd03.xlsx-Fig_1D-Unnamed_4

Genes (41): ANKHD1, ARHGEF12, ATP11C, BRD1, CAAP1, CAMSAP2, CAPRIN1, CAVIN1, CDYL, CHAMP1, COASY, CRK, DCAF1, DDX50, DEK, EDC4, GAPDH, HACD3, HNRNPK, KMT2D, MAF1, MBD1, MKI67, PHACTR4, PHC3, POM121C, PRPF38B, PRRC2B, PSMC4, PTDSS1, RAPGEF2, SACK1G, STK11IP, SURF6, TOP2A, USP37, USP42, WDR62, ZC3H18, ZMYM2, ZRSR2
Column: pnas.2412990122.sd03.xlsx-Fig_1D-Unnamed_5

Genes (38): AKT1S1, ANTXR1, AP2B1, ASH1L, BRD2, CABLES2, CDC42EP4, CDKL5, CTTN, DENND4C, DLG5, EIF5B, FARP2, FBXO38, GPRIN2, ILF3, JCAD, KIF13B, LIMA1, MICAL3, MINK1, MYBBP1A, NCKAP5L, NR3C1, NUCKS1, PARP4, PCNX3, PMS2, RAI14, RAVER1, RBM34, RPS6KB1, SAMD4B, SLC4A7, SMC3, SNX15, U2AF2, WASHC2C
Column: pnas.2412990122.sd03.xlsx-Fig_1D-Unnamed_6

Genes (8): ABCC1, CNOT12, HELZ, KDM2A, NCAPG, PALLD, RSL1D1, SRSF6
Column: pnas.2412990122.sd03.xlsx-Fig_1E-Overlapping_type_I_IFN-reduced_phosphoproteins

Genes (14): ADD1, C2CD5, CHD4, DNTTIP2, ESYT2, MAP1B, NOP53, PHACTR4, PNN, RPLP0, RSF1, SHROOM3, TBC1D17, TRA2B
Column: pnas.2412990122.sd03.xlsx-Fig_1E-Unnamed_1

Genes (10): CEP170, GALNT7, HP1BP3, NDUFV3, SRRM2, STK39, TRIP12, WASL, WEE1, ZC3H18
Column: pnas.2412990122.sd03.xlsx-Fig_1E-Unnamed_2

Genes (8): HDGFL2, MAP4, PRRC2A, RAI14, TBC1D14, TMEM51, ZNF219, ZNF318
Column: pnas.2412990122.sd03.xlsx-Fig_1E-Unnamed_3

Genes (43): ANLN, AP3D1, ATXN2, AXIN1, BCLAF1, CCNK, DDX54, EFTUD2, EIF3J, EML4, FAM174C, HNRNPM, INO80C, KLF13, KMT2B, LARP1, LARP4B, MAP1S, MICAL3, MIS18BP1, NFRKB, NIBAN2, NUP133, PHF6, PHLDB1, PMS2, PRPF38B, RAB3GAP1, RRP12, SACK1G, SACS, SAFB2, SAP30, SIPA1L1, SLC3A2, SMG9, SRRM1, SUDS3, SUPT6H, TMX1, TOP2B, USP20, ZC3H13
Column: pnas.2412990122.sd03.xlsx-Fig_1E-Unnamed_4

Genes (110): AAAS, ACIN1, AEBP2, AFDN, AKAP12, AKR1C1, ALDH1A1, ALS2, ANAPC1, ARHGEF1, ATG16L1, ATP2B1, ATRX, BAG6, BAZ2A, BIRC6, BMS1, BPTF, CAMSAP1, CAPRIN1, CAVIN1, CBX4, CDK11B, CIC, CLK2, CNOT4, COASY, CRTC1, CUX1, CYB5B, DCP1A, DDX46, DENND4C, DGCR8, DKC1, DNMBP, DSP, EDC4, EPB41L4A, ERF, ESCO2, FAM114A2, FCHO2, FERMT2, FLNA, GIT1, GON4L, HACD3, HERC1, HNRNPK, HTATSF1, HUWE1, INF2, IRF2BP1, IRS2, KIF13B, LRRC47, MAGED2, MBD1, MCM2, MCM4, MIA2, MPRIP, NCKAP5L, NCOR2, NFATC2IP, NOB1, NUCLEOLIN, NUMA1, NUP153, NUP214, PABIR2, PCBP1, PIAS1, PLEKHA6, PPFIBP2, PPP1R10, PRKACG, PROSER2, PRR12, PRRC2C, PSMC4, PUM1, PXN, R3HDM1, RAD51AP1, RBM22, RBM33, RC3H1, RFC1, RING1, RNF113A, SAFB, SAP30BP, SENP3, SHKBP1, SHROOM1, SOS1, SPAG9, SRPK2, STAU1, STRAP, TAF15, TNS3, TP53BP1, TPT1, UBR5, WAC, WDR62, WNK1
Column: pnas.2412990122.sd03.xlsx-Fig_1E-Unnamed_5

Genes (37): AKAP9, BRAF, CAMK2D, CANX, CD2AP, CEP55, DOCK5, EGFR, EPB41L1, EPS8, FHIP1B, FKBP15, HNRNPC, ILF3, IWS1, LRWD1, MAP7D1, MAP7D3, MED1, MICALL1, NEDD9, NUP93, OSBPL1A, PAICS, PPP1R14A, PRPF40A, PRRC2B, PTDSS1, RALGAPA1, RBM26, RIF1, SIRT6, SZRD1, USP39, WWC1, ZBTB7A, ZNF638
Column: pnas.2412990122.sd03.xlsx-Fig_1E-Unnamed_6

Genes (40): ABL2, ANKHD1, ATG16L1, BCL3, BRD1, CANX, CAPRIN1, CIC, CTTN, DSP, EGFR, HNRNPK, HSPB1, HUWE1, IRF2BP1, IRS1, IRS2, IWS1, KLF10, MAP7D1, MAP7D3, MBD1, MYC, MYO1E, NCOA3, NUP153, NUP214, PIAS1, PROSER2, PTK2, RING1, RPS6KB1, SOS1, STAT3, STAT5A, STAT5B, STAU1, U2AF2, UBR4, USP39
Column: pnas.2412990122.sd03.xlsx-Fig_1F-IFN-changed_phosphoproteins

Genes (16): BAZ2A, CAMK2D, CBX4, MBP, NCOA7, NEDD9, PARP4, PATL1, PHACTR4, RHBDF2, RICTOR, SP110, TMEM51, TMX1, USP42, WWC1
Column: pnas.2412990122.sd03.xlsx-Fig_1F-Unnamed_1

Genes (6): CD2AP, DTX3L, LIMA1, PML, STAT1, STAT4
Column: pnas.2412990122.sd03.xlsx-Fig_1F-Unnamed_2

Genes (8): CFL1, CUX1, EML4, GAPDH, NR3C1, PHF6, RAVER1, ZMYM2
Column: pnas.2412990122.sd03.xlsx-Fig_1F-Unnamed_3

Genes (328): AAAS, ABCC1, ABCC3, ACIN1, ADD1, AEBP2, AFDN, AHNAK, AHNAK2, AKAP12, AKAP9, AKR1C1, AKT1S1, ALDH1A1, ALG3, ALS2, ANAPC1, ANLN, ANTXR1, ANXA2, AP2B1, AP3D1, ARHGAP21, ARHGAP39, ARHGEF1, ARHGEF11, ARHGEF12, ASH1L, ATG2B, ATP11C, ATP2B1, ATRX, ATXN2, AXIN1, BAD, BAG6, BCKDHA, BCLAF1, BIRC6, BMS1, BPTF, BRAF, BRD2, BUB1, C19orf33, C2CD5, C9orf78, CAAP1, CABLES2, CAMSAP1, CAMSAP2, CARMIL1, CAVIN1, CCDC6, CCDC88A, CCNK, CDC42EP4, CDK11B, CDKL5, CDYL, CEP170, CEP55, CHAMP1, CHD3, CHD4, CLK2, CNNM3, CNOT12, CNOT4, COASY, COIL, CRK, CRTC1, CTNND1, CYB5B, DCAF1, DCP1A, DDX46, DDX50, DDX54, DEK, DENND4C, DENND5A, DGCR8, DKC1, DLG5, DNMBP, DNTTIP2, DOCK5, DRC8, DTL, EDC3, EDC4, EFTUD2, EIF3J, EIF5B, EPB41L1, EPB41L4A, EPS15, EPS8, ERF, ESCO2, ESYT2, EVL, FAM114A2, FAM174C, FAM76B, FARP2, FBXO38, FCHO2, FERMT2, FHIP1B, FKBP15, FLNA, FOXK1, GALNT7, GIGYF1, GIGYF2, GIT1, GON4L, GPATCH8, GPRIN2, GTSE1, HACD3, HDGFL2, HELZ, HERC1, HNRNPC, HNRNPM, HP1BP3, HTATSF1, HTT, ILF3, INF2, INO80C, JCAD, KAT6A, KDM2A, KIF13B, KIF4A, KIFC3, KLF13, KMT2B, KMT2D, KRT10, LARP1, LARP4B, LCOR, LIMCH1, LIMD1, LMO7, LRRC47, LRWD1, LSM14A, MAF1, MAGED2, MAP1B, MAP1S, MAP4, MCM2, MCM3, MCM4, MCRIP1, MED1, MED19, MEPCE, MIA2, MICAL3, MICALL1, MIDEAS, MINK1, MIS18BP1, MKI67, MOCS2, MPRIP, MTDH, MTSS2, MYBBP1A, NAV3, NCAPG, NCKAP5L, NCOA6, NCOR2, NDUFV3, NELFE, NFATC2IP, NFRKB, NIBAN2, NOB1, NOP53, NSFL1C, NSUN5, NUCKS1, NUCLEOLIN, NUMA1, NUP133, NUP93, OSBPL1A, PABIR1, PABIR2, PAICS, PAK4, PALLD, PCBP1, PCM1, PCNX3, PDCD4, PFKFB2, PHC3, PHF12, PHLDB1, PLEC, PLEKHA5, PLEKHA6, PLEKHG3, PMS2, PNN, POM121C, PPFIA1, PPFIBP2, PPP1R10, PPP1R12A, PPP1R14A, PRAG1, PRKACG, PRPF3, PRPF38B, PRPF40A, PRR12, PRRC2A, PRRC2B, PRRC2C, PSMC4, PTDSS1, PUM1, PXN, R3HDM1, RAB3GAP1, RAD51AP1, RAI1, RAI14, RALGAPA1, RAPGEF2, RBM22, RBM26, RBM33, RBM34, RC3H1, RFC1, RIF1, RNF113A, RPLP0, RPS6, RPS6KA4, RRP12, RSF1, RSL1D1, RTN4, SACK1G, SACS, SAFB, SAFB2, SAMD4B, SAP30, SAP30BP, SENP3, SET, SF3B1, SHKBP1, SHROOM1, SHROOM3, SIPA1L1, SIRT6, SLC3A2, SLC4A7, SLC9A1, SMC3, SMG9, SND1, SNX15, SPAG9, SPAST, SRPK2, SRRM1, SRRM2, SRSF6, STK11IP, STK39, STRAP, SUDS3, SUPT6H, SURF6, SVIL, SYNRG, SZRD1, TAF15, TBC1D14, TBC1D17, TCOF1, TGS1, TNS3, TNS4, TOP2A, TOP2B, TP53BP1, TPT1, TRA2B, TRIP12, TSC22D4, UBR5, URI1, USP20, USP37, WAC, WASHC2C, WASL, WDR62, WEE1, WNK1, ZBTB7A, ZC3H13, ZC3H18, ZNF219, ZNF318, ZNF609, ZNF638, ZNF800, ZRSR2
Column: pnas.2412990122.sd03.xlsx-Fig_1F-Unnamed_4

Genes (5): DTX3L, EPB41L5, IFIT3, ISG15, SCAMP3
Column: pnas.2412990122.sd03.xlsx-Fig_S3D-Overlapping_IFN-enhanced_proteins

Genes (5): RELB, SLC39A11, TBC1D20, TMBIM1, TRMT5
Column: pnas.2412990122.sd03.xlsx-Fig_S3D-Unnamed_1

Genes (12): APOL2, CEBPD, CXCL5, FOSL2, IFT74, IRF1, NCOA7, PARP14, SCAF11, STAT2, TAF7, TRAFD1
Column: pnas.2412990122.sd03.xlsx-Fig_S3D-Unnamed_2

Genes (15): A2ML1, DLGAP5, FPGT, HNF1B, IFITM2, INPP5K, MZT2A, NSD2, OAS1, OSGEPL1, POLR1H, RBFOX2, SLC12A7, TCOF1, TLK1
Column: pnas.2412990122.sd03.xlsx-Fig_S3D-Unnamed_3

Genes (12): ARID1B, ARL6IP4, ATG13, EIF1B, EIF4G3, H2AC20, IFNG, KIRREL1, NIPA1, NMI, PARG, SULT1A1
Column: pnas.2412990122.sd03.xlsx-Fig_S3D-Unnamed_4

Genes (38): ALG3, ATXN3, CCNL1, CD46, CMTM6, CRIM1, CYP20A1, DCAKD, FBXO4, GEMIN4, GPRC5B, HMGN1, IFNL1, IL6ST, LGALS8, LLPH, MCRIP1, MED31, MT-ND4, NDUFA3, NDUFS6, PCYT2, POLR2M, PRAF2, PTDSS2, RAB4B, RNF5, SDHD, SLC23A2, SLC30A5, STX2, TIMM10, TLCD1, TM4SF20, TMEM167A, YIF1A, YPEL5, YRDC
Column: pnas.2412990122.sd03.xlsx-Fig_S3D-Unnamed_5

Genes (33): AFAP1, CARNMT1, CEP55, COMMD3, DNM1L, ELOVL7, FGA, FGB, FGG, FLII, GPX2, HERC2, IFIT1, IFIT2, INTS13, KIF15, KIF1B, KLC4, LMF2, MFN2, MX1, NABP2, PHIP, POF1B, RIGI, RPS6KA5, SHARPIN, TOR1A, TRIM21, UBE2L6, UCKL1, UPF3B, ZNFX1
Column: pnas.2412990122.sd03.xlsx-Fig_S3D-Unnamed_6

Genes (9): CDK7, FGD6, HAUS3, PKP2, PLCB4, RPP25, SERPINA7, USP19, ZNHIT6
Column: pnas.2412990122.sd03.xlsx-Fig_S3E-Unnamed_4

Genes (39): ACAD10, AHI1, BPHL, CHAF1B, EEF1A2, H2AC21, H3C1, HCFC1, HNF1B, HPS6, HTRA1, HYPK, JUND, MACROD1, MB, MICOS13, MRGBP, MSMO1, MT-ND1, PCBP2, PFN2, PPP1R14A, PPP2R5C, PTPRA, PYCARD, PYCR3, S100A8, SLC39A14, SLC49A4, TCOF1, TCP11L1, TEPSIN, TRAPPC5, TRAPPC6A, UFC1, UROS, VPS26B, XTBD1, ZNHIT2
Column: pnas.2412990122.sd03.xlsx-Fig_S3E-Unnamed_5

Genes (17): BCKDHB, CACUL1, EIF2B2, FADD, HDHD2, INTS13, KIF15, NR6A1, PANK2, PAXBP1, PHKB, SLC2A14, SMYD3, UQCC5, VARS2, VPS50, ZFP36L2
Column: pnas.2412990122.sd03.xlsx-Fig_S3E-Unnamed_6

Genes (28): AFDN, AHNAK2, ANKHD1, ARHGAP39, BCLAF1, C19orf33, CAVIN1, CEP170, CHD3, DENND4C, EIF5B, EPS15, GTSE1, ILF3, MAP7D1, MKI67, MTSS2, NUCKS1, PALLD, SACK1G, SF3B1, SPAG9, SRRM1, SRRM2, STAT3, STAT5B, ZC3H18, ZNF800
Column: pnas.2412990122.sd03.xlsx-Fig_S3F-Overlapping_IFN-enhanced_phosphoproteins

Genes (8): GCFC2, KDM2A, LARP4B, NKAP, NOLC1, RBBP6, WNK1, ZC3H15
Column: pnas.2412990122.sd03.xlsx-Fig_S3F-Unnamed_1

Genes (19): ARHGAP21, ATG2B, DEK, DRC8, DTX3L, EDC3, HACD3, HSPB1, KIF13B, NCOR2, PRRC2B, RAI1, RSL1D1, SLC9A1, SP110, STAT1, TCOF1, TMEM51, URI1
Column: pnas.2412990122.sd03.xlsx-Fig_S3F-Unnamed_2

Genes (28): ABL2, AHNAK, ARHGEF11, BCKDHA, CAMSAP2, CHAMP1, CTNND1, CTTN, DDX50, EML4, EPB41L1, HNRNPK, IWS1, LCOR, LIMD1, MBP, MCM3, NCOA7, NUP153, PABIR1, PCM1, PRPF3, PTDSS1, RAPGEF2, SMC3, SURF6, TOP2B, TRA2B
Column: pnas.2412990122.sd03.xlsx-Fig_S3F-Unnamed_3

Genes (19): ADAM10, BRD3, CTCF, ENAH, GTF3C1, MIA2, PHF6, PHRF1, PRPF40A, PRRC2A, PSIP1, RALBP1, REPS1, SOS1, SPP1, STK39, TCEA1, USP20, ZNF638
Column: pnas.2412990122.sd03.xlsx-Fig_S3F-Unnamed_4

Genes (59): ACLY, ADRM1, AHCTF1, ALDH1A1, ARFGEF2, ATN1, BSG, C2CD3, DCBLD2, EIF2S2, EIF4B, ESCO2, GPS1, HAUS6, HNRNPA1, HNRNPAB, HUWE1, INCENP, IRF2BP2, LARP6, LRWD1, LUC7L2, MAP3K9, NFATC2IP, NSD1, NUFIP2, ORC1, PDCD5, PGRMC2, PI4K2A, POU2F1, PRP4K, PRPF6, PURB, RALGAPA1, RB1, RHPN2, RIC1, RPLP0, SH3PXD2A, SHROOM1, SNW1, SON, SQSTM1, SRRT, SRSF6, SSRP1, SYNM, SYNPO, TEX2, TOE1, TPD52L2, TRIM16, UBE4B, UBN1, VIM, XRCC1, YBX1, ZFHX3
Column: pnas.2412990122.sd03.xlsx-Fig_S3F-Unnamed_5

Genes (145): ABCC3, ACIN1, AEBP2, AKT1S1, ALG3, ANTXR1, ANXA2, AP2B1, ARHGEF12, ASH1L, ATP11C, BAD, BCL3, BRD1, BRD2, BUB1, C9orf78, CAAP1, CABLES2, CAPRIN1, CARMIL1, CCDC6, CCDC88A, CDC42EP4, CDKL5, CDYL, CFL1, CNNM3, CNOT12, COASY, COIL, CRK, DCAF1, DENND5A, DLG5, DNTTIP2, DTL, EDC4, EGFR, EVL, FAM76B, FARP2, FBXO38, FOXK1, GALNT7, GAPDH, GIGYF1, GIGYF2, GPATCH8, GPRIN2, HDGFL2, HELZ, HTT, IRS1, IRS2, JCAD, KAT6A, KIF4A, KIFC3, KLF10, KMT2D, KRT10, LIMA1, LIMCH1, LMO7, LSM14A, MAF1, MBD1, MCRIP1, MED19, MEPCE, MICAL3, MIDEAS, MINK1, MOCS2, MTDH, MYBBP1A, MYC, MYO1E, NAV3, NCKAP5L, NCOA3, NCOA6, NELFE, NR3C1, NSFL1C, NSUN5, PAK4, PARP4, PATL1, PCBP1, PCNX3, PDCD4, PFKFB2, PHACTR4, PHC3, PHF12, PLEC, PLEKHA5, PLEKHG3, PML, PMS2, POM121C, PPFIA1, PPP1R12A, PRAG1, PRPF38B, PSMC4, PTK2, PUM1, RAI14, RAVER1, RBM34, RC3H1, RHBDF2, RICTOR, RPS6, RPS6KA4, RPS6KB1, RTN4, SAMD4B, SET, SLC4A7, SND1, SNX15, SPAST, STAT4, STAT5A, STK11IP, SVIL, SYNRG, TGS1, TNS3, TNS4, TOP2A, TSC22D4, U2AF2, UBR4, USP37, USP42, WASHC2C, WDR62, ZMYM2, ZNF609, ZRSR2
Column: pnas.2412990122.sd03.xlsx-Fig_S3F-Unnamed_6

Genes (18): ANAPC1, CEP170, ILF3, INO80C, KDM2A, LARP4B, MED1, MICAL3, NIBAN2, PALLD, PHACTR4, PNN, PPFIBP2, PRPF40A, SRPK2, SRRM1, STK39, TRIP12
Column: pnas.2412990122.sd03.xlsx-Fig_S3G-Overlapping_IFN-reduced_phosphoproteins

Genes (12): CTNNA1, EPN1, GAPDH, GAPVD1, GATAD2A, MAP3K21, PKP3, POM121C, PPP1R9A, RALBP1, THRAP3, TSC2
Column: pnas.2412990122.sd03.xlsx-Fig_S3G-Unnamed_1

Genes (30): ABCC1, CANX, CD2AP, CNOT12, DNMBP, EGFR, FHIP1B, GALNT7, HELZ, HNRNPC, HP1BP3, HTATSF1, MAP4, MAP7D1, NDUFV3, PHF6, PTDSS1, RAD51AP1, RSL1D1, SACK1G, SIRT6, SRRM2, SRSF6, TBC1D14, USP20, WASL, WEE1, ZC3H13, ZC3H18, ZNF638
Column: pnas.2412990122.sd03.xlsx-Fig_S3G-Unnamed_2

Genes (75): AAAS, ACIN1, AFDN, ALS2, ARHGEF1, BAG6, BAZ2A, BCLAF1, BIRC6, BMS1, BPTF, C2CD5, CAMSAP1, CAPRIN1, CBX4, CEP55, CHD4, CIC, CLK2, CNOT4, CRTC1, CYB5B, DCP1A, DDX46, DENND4C, DKC1, DNTTIP2, EDC4, EML4, ERF, ESCO2, ESYT2, FLNA, GIT1, GON4L, HNRNPK, HNRNPM, HUWE1, INF2, MCM2, MIA2, MPRIP, NCAPG, NCKAP5L, NFRKB, NOP53, PABIR2, PAICS, PCBP1, PIAS1, PLEKHA6, PPP1R10, PRPF38B, PRR12, PRRC2C, PXN, RAI14, RC3H1, RFC1, RING1, RPLP0, RSF1, SAFB, SENP3, SHKBP1, SHROOM3, SPAG9, STRAP, TAF15, TBC1D17, TNS3, TP53BP1, TPT1, WDR62, ZNF219
Column: pnas.2412990122.sd03.xlsx-Fig_S3G-Unnamed_3

Genes (25): AJUBA, AKIRIN2, BRAP, CDCA3, COPB2, CTR9, DLG5, DST, EPB41L2, EPHA2, H1-5, HERC2, IGFBP3, IRF2BP2, KNOP1, NCOA2, PPIP5K2, RAB11FIP1, RBM12B, SH3KBP1, SLC20A2, TGS1, TRIM3, VPS50, XPC
Column: pnas.2412990122.sd03.xlsx-Fig_S3G-Unnamed_4

Genes (95): ABCC2, AKR1B10, AKR1C3, ANXA2, ARHGEF17, ATG13, BANF1, BRD8, CAST, CCDC6, CDC40, CDK12, CHAF1B, CHORDC1, CRAMP1, CRK, DCLRE1C, DIP2B, DMAP1, DNAJC5, DNM1, DNM2, DOCK7, EIF2AK2, EIF3B, ERBIN, ERCC6L, FAM177A1, FAT1, FMNL1, GBF1, GOLGA4, GRB7, HNRNPUL1, HNRNPUL2, HSPA8, IRS1, JUP, KCTD1, KDM5A, KIAA1671, KIF23, KLF16, KPNA4, LMNB1, MAP2K2, MARK3, MCRS1, MFF, MIA3, MSL1, NACA, NCBP3, NPM1, NUP160, OFD1, PCBP2, PDE4D, PER2, PLEC, POGZ, PPAN, PPP1R7, PRICKLE2, PSMD1, PTK2B, PTPN23, PUM2, RAD9A, RB1, RBM12, REPS1, RFFL, RPLP2, SCRIB, SEC16A, SH3PXD2A, SLC4A7, SMAP2, SMARCA1, SMARCA5, SP2, SPTBN1, SQSTM1, SYNPO, TAOK1, TNIP1, TSC1, ULK1, VCL, VIM, WDR44, ZCRB1, ZNF574, ZNF609
Column: pnas.2412990122.sd03.xlsx-Fig_S3G-Unnamed_5

Genes (107): ADD1, AEBP2, AKAP12, AKAP9, AKR1C1, ALDH1A1, ANLN, AP3D1, ATG16L1, ATP2B1, ATRX, ATXN2, AXIN1, BRAF, CAMK2D, CAVIN1, CCNK, CDK11B, COASY, CUX1, DDX54, DGCR8, DOCK5, DSP, EFTUD2, EIF3J, EPB41L1, EPB41L4A, EPS8, FAM114A2, FAM174C, FCHO2, FERMT2, FKBP15, HACD3, HDGFL2, HERC1, IRF2BP1, IRS2, IWS1, KIF13B, KLF13, KMT2B, LARP1, LRRC47, LRWD1, MAGED2, MAP1B, MAP1S, MAP7D3, MBD1, MCM4, MICALL1, MIS18BP1, NCOR2, NEDD9, NFATC2IP, NOB1, NUCLEOLIN, NUMA1, NUP133, NUP153, NUP214, NUP93, OSBPL1A, PHLDB1, PMS2, PPP1R14A, PRKACG, PROSER2, PRRC2A, PRRC2B, PSMC4, PUM1, R3HDM1, RAB3GAP1, RALGAPA1, RBM22, RBM26, RBM33, RIF1, RNF113A, RRP12, SACS, SAFB2, SAP30, SAP30BP, SHROOM1, SIPA1L1, SLC3A2, SMG9, SOS1, STAU1, SUDS3, SUPT6H, SZRD1, TMEM51, TMX1, TOP2B, TRA2B, UBR5, USP39, WAC, WNK1, WWC1, ZBTB7A, ZNF318
Column: pnas.2412990122.sd03.xlsx-Fig_S3G-Unnamed_6

Genes (92): AGL, AP2A2, APRT, ARL6IP4, ARPC1A, AVL9, BICDL1, CARS2, CASP7, CD59, CDK11B, CEBPD, CLASP2, CTR9, DAB2, DCUN1D1, DDX23, DHRSX, DHX33, DPY19L1, DTX3L, EEF1D, EIF2B1, EIF3A, EPB41L5, ERLEC1, EXOSC1, FNDC3B, FOSL2, GPATCH4, H3-7, HIP1, HMGA1, HSPE1, IFIT3, ISG15, ITIH2, ITPK1, LUC7L3, LYAR, MACROH2A1, MAPRE2, MAPRE3, MIPEP, MRPL43, MRPS15, NDUFAF4, NMI, NOP53, NOP56, NOP58, NPLOC4, NUCKS1, OTUD4, PNKP, POLR1B, PRKAR2A, PRP4K, PRPF38A, RBM25, RBM27, RBM34, RBMS1, RIMOC1, RPL19, RPL26, RPS10, RPS6, SAP130, SART1, SCAMP3, SFXN1, SHKBP1, SLTM, SMCHD1, SNX2, SRRM1, SSR1, STAMBP, STAT2, TAP1, TCF25, TCOF1, TRIM21, TRIM25, TRMT5, TUBB2A, TXNDC17, TXNL4B, UTP23, ZC3HAV1, ZNFX1
Column: pnas.2412990122.sd03.xlsx-Fig_S3H-Overlapping_IFN-enhanced_proteins

Genes (132): ACOT9, ACP1, ACTR2, AK2, ALG8, AP3B1, ARFIP1, ARFIP2, ARID1B, ATP5MG, BCLAF1, BLOC1S2, CCT8, CEP170, CLPX, CUL5, DCDC2, DDRGK1, DHX15, DLGAP4, DNM2, DNTTIP2, DPP3, EIF5B, ELP2, EML4, EPS15L1, EXOC6, FBXO22, FXR2, GALM, GALNT7, GANAB, GEMIN5, GEMIN8, GNAI3, GNL3, GNPAT, GTF3C5, GTPBP4, H1-10, H1-5, HFE, HMBS, HNRNPU, IPO11, ISOC1, KIRREL1, KNOP1, KTN1, LARP7, LCLAT1, LIMD1, LUC7L2, MAP2K4, MLEC, MLF2, MRPL27, MRPL33, MRPL37, MRPL57, MTDH, NDUFB9, NECAP1, NEDD1, NGDN, NIPA1, NOL10, NRP2, NSA2, OGA, PARVA, PDCD10, PDHA1, PDLIM1, PFKM, PITRM1, POLE4, PPP1R12A, PRKAA1, PRRC2A, PSIP1, PSMC1, PSMD4, QDPR, RAB14, RAB6A, RELB, ROMO1, RPL15, RPL21, RPL23A, RPL27, RPS9, RRP1, RRP15, RRP1B, RSL1D1, SEC23A, SEC31A, SERBP1, SF3B2, SIL1, SLC39A11, SMAD2, SREK1, SRRM2, STRN4, SURF6, SYMPK, TBC1D20, TIMM9, TMBIM1, TMEM205, TMEM263, TNS3, TOP1, TRAPPC12, TRMT112, TTC5, TTI1, TUBB4A, VASP, VPS18, WARS1, WBP4, WDR77, XIAP, YES1, ZC3H14, ZFPL1, ZNF512
Column: pnas.2412990122.sd03.xlsx-Fig_S3H-Unnamed_1

Genes (38): ABHD17B, ADPRS, AP3D1, APOL2, CDC34, CEBPB, CERT1, CHMP4B, CXCL5, DPP9, FADS2, FTO, IFI35, IFT74, IRF1, KCTD5, KIF2C, MTA1, NCOA7, NDUFC2, NF1, PARP14, PHIP, PIN1, PLSCR1, PNN, PSMB9, RBM47, REPIN1, RPL13, RPS25, SCAF11, SEC23B, SPCS1, SPTLC1, TAF7, TAP2, TRAFD1
Column: pnas.2412990122.sd03.xlsx-Fig_S3H-Unnamed_2

Genes (71): A2ML1, AGRN, AK1, AKAP13, ALG13, C5orf22, CD46, CMTM6, CNP, CSNK2A2, CTDSPL2, DDX50, DHX16, DLGAP5, DNAJC3, DNM1L, EIF2B3, EXOC2, FPGT, GAK, GATAD2B, GNL3L, HNF1B, HNRNPF, IFITM2, IK, INPP5K, LARS2, LRRC8D, LYPLA1, MAP7D1, MRPS11, MYD88, MZT2A, NAA35, NFKBIB, NKRF, NSD2, OAS1, OAS3, OSGEPL1, PCCA, PGM2, PHF14, PM20D2, POLR1H, PRAF2, PSME1, PUM1, QTRT1, RAB34, RBFOX2, RPL7A, RPS15, RPS26, RRBP1, RRM2B, SACK1H, SH3GLB2, SHC1, SLAIN2, SLC12A7, SNX17, SRSF1, SRSF6, STK39, TLK1, TMEM209, TMEM35B, TSPYL5, ZNF787
Column: pnas.2412990122.sd03.xlsx-Fig_S3H-Unnamed_3

Genes (142): ABCE1, ACY1, ADSS2, AIMP2, ALKBH5, ANAPC2, ANKHD1, AP4M1, APMAP, ARL8A, ARMC1, ARPC5, ATG13, BORCS7, CCAR1, CCZ1B, CD276, CD99L2, CDR2L, CFDP1, CHD3, CHMP2A, CLTC, COPG1, CPSF7, CSTF1, CTSL, DDX31, DDX46, DHPS, DIS3L2, DTYMK, ECHDC1, EIF1B, EIF4G3, ELP4, EP400, ERCC6L, ERO1A, ESYT1, EXOSC10, GCA, GLCE, GLRX3, GMPR2, GNA13, GPX8, GRPEL1, GTPBP10, H2AC20, HNRNPH1, HNRNPUL2, IFNG, IPO9, JUP, KRAS, LARP4, LDLR, LMAN1, MAP2K1, MAP7, MAT2A, MATR3, MGST2, MICAL2, MOGS, MOV10, MPG, MRPS2, MVP, NAA30, NAA38, NAE1, NDE1, NFU1, NHERF1, NIBAN2, NOP10, NPEPPS, NT5DC3, NUDCD3, PACS1, PARG, PARP4, PELO, PLCB3, PPCS, PPP1R8, PPP2R2A, PPP4R3B, PRDX5, PRIM2, PSMA5, QSER1, RAB18, RAB27B, RABGGTB, RBM14, RBM33, RBSN, RDH14, RHOC, RPL12, RPLP2, RPRD2, RPS20, RPS6KA1, SARAF, SCAMP4, SELENOF, SGPP1, SLC1A4, SLC25A10, SLC25A22, SNAPIN, SNX1, SPRYD4, SRSF7, STK4, SULT1A1, TAF6, TAOK3, THUMPD3, TM9SF4, TMEM41B, TOMM20, TOR1AIP1, TRMT61A, TSPYL1, TSSC4, U2AF1, USP16, USP32, UTP25, VAPA, VCPIP1, VPS53, XPC, YTHDF3, ZBED1, ZFP91, ZFYVE16
Column: pnas.2412990122.sd03.xlsx-Fig_S3H-Unnamed_4

Paper: PMC12002234 (part 3 of 6)
